Paper: PMC12221263
Gene lists read by software from the paper's tables and supplementary files (Rummagene). Names were converted to human gene symbols, whatever the organism studied; row order is not kept.

Column: v1.xml-Table_1-Gene
Genes (13): IL18 CERS2 LYVE1 CASP1 TNNT2 MBTPS1 NAMPT CD38 SPHK1 FLT4 KDR CD68 PROX1
